Source: Rummagene, which extracts columns of genes from supplementary tables. Genes are given as human symbols even where the study used another organism, and not in the table's order.

Genes (1098): A2M AAAS AADAC AASDH ABCB1 ABCB8 ABCC12 ABCF1 ABCF2 ABCG2 ABHD10 ABHD12 ABHD2 ACAA2 ACAD8 ACHE ACOT7 ACP5 ACSF3 ACTA2 ACVR2B ADAMTS3 ADAMTS5 ADCY7 ADGRL1 ADGRL2 ADORA1 ADPRM AFF3 AGXT AIF1 AIMP2 AKAP1 AKAP13 AKT1 ALDH5A1 ALDH7A1 ALG1 ALG11 ALG13 ALG14 ALG6 ALKBH1 ALKBH2 ALKBH8 ALOX15B AMPH ANGPT4 ANLN ANXA1 ANXA3 AP2B1 AP2S1 AP4B1 AP4S1 AP5B1 APEX2 APOD APOL1 AQR ARAP1 ARF1 ARF4 ARF6 ARFGAP1 ARFRP1 ARGLU1 ARL4A ARL5B ARMC1 ARNT ARPC2 ARPC3 ART1 ASB1 ASB16 ASB3 ASCC1 ASCC2 ATG12 ATG3 ATP2A1 ATP2A2 ATRIP ATXN10 ATXN7L3 AUH AURKA AURKAIP1 AVPR2 B3GALNT2 B3GNT5 B4GALT1 BACE1 BAD BAG1 BAG4 BARD1 BATF BBS12 BCL2 BFAR BFSP1 BHMT BICD1 BIRC5 BMPR2 BNIP1 BNIP2 BOK BRAF BRCC3 BRD3 BRD8 BRF2 BRPF3 BTBD10 BTD BTN1A1 BUB1 BUD23 C1GALT1 CA4 CACNA1E CACNA2D1 CACNB4 CAMK1 CAMK2B CAMKK2 CAMKMT CANT1 CANX CAPN1 CAPN7 CARD11 CASK CASP2 CASR CAV3 CBL CBR1 CCL20 CCN1 CCNA2 CCNB1 CCND2 CCNE1 CCNG2 CCNH CCNT1 CCR5 CCSAP CCT8 CD209 CDC20 CDC42 CDC6 CDCA8 CDH13 CDH20 CDK5 CDK5R1 CDK5RAP2 CDO1 CDT1 CEBPG CELSR3 CENPI CENPQ CEP120 CEP162 CEP55 CEP70 CEPT1 CES2 CFH CFL1 CHD1 CHEK1 CHEK2 CHERP CHMP7 CHST11 CHST12 CHST15 CHST2 CHST3 CKS1B CLCN2 CLCN6 CLEC17A CLK1 CLTC CLYBL CMC1 CMC2 CNTN2 CNTN4 CNTNAP2 COA1 COASY COLEC11 COPE COQ3 COQ5 COQ7 COX10 COX11 COX19 COX7B COX7C COX8A COXFA4 CPD CPS1 CPT1A CPT2 CRBN CRTAP CSK CSPG4 CSTF1 CTBS CTDSPL2 CTH CTNNB1 CTNS CTSA CTSB CTSC CTSD CTSZ CUL3 CUL5 CWC22 CWC27 CYB561 DAB2 DAPK1 DCAF10 DCAF13 DCAF4 DCK DCP1A DCTN1 DCTN2 DCTN5 DCXR DDHD1 DDX1 DDX39A DECR2 DEGS1 DGAT1 DGAT2 DHRS12 DHRS13 DHRSX DHX29 DHX30 DHX32 DLG1 DMBT1 DMD DMGDH DMRT2 DNAJA3 DNAJB11 DNAJB12 DNAJB5 DNAJB9 DNAJC1 DNAJC14 DNAJC16 DNAJC17 DNAJC22 DNAJC28 DNAJC3 DNAJC4 DNAJC5 DNAJC7 DNAJC8 DNASE2 DNM1L DNMBP DNMT3B DNPEP DOHH DPM3 DSE DSN1 DUS1L DUS2 DVL1 EBP ECE1 ECHDC1 ECHS1 ECSIT EDA EDF1 EEF1A1 EEF1D EIF1AD EIF2D EIF2S2 EIF2S3 EIF4E EIF4EBP2 EIF5A EIF6 ELK3 ELL ELOB ELOVL1 ELOVL6 ELOVL7 ELP2 ELP4 ENDOG ENPP2 ENPP5 EP400 EPHX1 EPO EPS15 EPS8 ERI2 ERO1A ETHE1 EVPL EXT2 EZR F2 FAAH FAAH2 FAAP24 FANCC FBXL14 FBXL18 FBXL3 FBXL5 FBXO11 FBXO34 FBXO4 FBXO6 FBXW8 FCER1G FDPS FDXR FGD3 FGFR1 FIGLA FKBP1A FKBP8 FLNA FMN2 FN1 FNTA FNTB FRG1 FST FTH1 FUCA1 FUNDC1 FUT8 G3BP1 GABPB1 GADD45A GALR2 GAMT GANAB GANC GART GBF1 GCLC GCNT1 GCNT4 GDE1 GEMIN4 GEMIN8 GFI1 GGH GJA9 GLYATL1 GNAL GNAQ GNB1 GNB4 GNPAT GNPTAB GNS GOLGA1 GOT1 GPAA1 GPATCH1 GPATCH2 GPC4 GPC6 GPD1 GPKOW GPR161 GPR39 GPR63 GPRC5A GPSM2 GPX4 GRHPR GRIA1 GRID1 GRID2 GRIK2 GRIN2A GRIN2C GRM4 GSTK1 GTF3A GZMB H2BC21 HABP2 HACL1 HADHA HADHB HAUS2 HAUS4 HAUS6 HDAC11 HDAC3 HEMK2 HERC1 HES1 HGF HHEX HLCS HM13 HMGB1 HMGCR HMGXB4 HNRNPR HOGA1 HOMER1 HOOK2 HOXA10 HPSE HRAS HS3ST6 HSD17B10 HSD17B2 HSD17B4 HSPA4 HSPB8 HUS1 HYOU1 ID2 IGF1 IGH IL1RAP IL4I1 IMP4 ING2 ING4 INO80E INSR INTS8 INTS9 IPPK IRF6 IRF7 ISL2 IST1 ITGA3 ITGA6 ITGA8 ITGB5 ITGB6 ITPR1 ITPR2 JAZF1 JDP2 JUP KATNA1 KBTBD2 KCNAB1 KCND2 KCNH1 KCNH5 KCNJ2 KCNK2 KCNK5 KCNMA1 KCNQ2 KGD4 KHK KIF14 KIF23 KIF25 KITLG KLC1 KLF5 KLHL15 KLHL21 KLHL26 KLHL6 KLHL8 KMT5A KPNA2 KRIT1 KRR1 KSR2 KTI12 LAMB1 LAMB2 LAMC3 LAP3 LARP7 LDB1 LEMD3 LGR6 LHCGR LHPP LIN28A LLGL1 LMNA LMNB1 LNPEP LPL LRP2 LRRC49 LSG1 LSM1 LSM2 LSM7 LTBP1 LTV1 LUC7L2 LY75 M6PR MAD2L2 MAK MAN2B2 MANEA MAP7 MAP9 MAPK7 MAPK8 MARCKS MARK1 MARVELD2 MASP1 MBD3 MCAT MCM2 MCOLN2 MED1 MED17 MED18 MED24 MED25 MED29 MED7 MEF2C MELK METTL6 MFGE8 MGAT2 MGAT5B MGLL MINPP1 MIS12 MLH1 MLST8 MLX MLYCD MMP11 MMP16 MNAT1 MOGS MOS MOV10 MRPL46 MRPS23 MRPS27 MRPS33 MRPS35 MSH3 MSL1 MTERF1 MTHFS MTMR14 MTPAP MTRR MTX1 MUS81 MUTYH MYC MYL4 MYL6 MYLK MYO5A MYO6 N4BP2 NAGLU NAGS NAMPT NASP NAXD NDEL1 NDST1 NDST2 NDUFA11 NDUFA12 NDUFA5 NDUFA6 NDUFA7 NDUFA8 NDUFAF6 NDUFB8 NDUFB9 NDUFV1 NDUFV2 NECTIN3 NEDD1 NEDD8 NEIL3 NEURL4 NFKBIA NFKBIE NFKBIL1 NFKBIZ NFYA NFYB NID1 NIP7 NIT2 NLN NMD3 NMNAT1 NMUR1 NOB1 NODAL NOM1 NOP56 NOP58 NOP9 NOS1 NOSIP NPC1 NPFFR2 NPM3 NPR3 NPY4R NR1D2 NRBP1 NRF1 NRG1 NSD1 NSUN2 NTN1 NUDT16 NUP188 NUP37 NUP43 NUP85 NXN OCLN OIP5 OPA1 OPN3 ORAI1 ORAI2 ORC2 ORC3 ORC4 ORC5 OTX1 PAIP1 PAK2 PAPSS1 PARD3 PARN PAX2 PAX8 PBX2 PBX3 PCDH15 PCIF1 PCNA PDCD10 PDCD4 PDE12 PDE3B PDE4A PDE7A PDGFA PDGFRB PDHX PDIA5 PDK1 PDP1 PDPK1 PDSS1 PDSS2 PECR PET100 PEX10 PEX14 PEX16 PEX19 PEX3 PFDN1 PFDN4 PFKFB1 PFKFB4 PHB1 PHB2 PHF20 PHF5A PHLPP1 PHPT1 PIF1 PIGK PIGM PIGT PIGY PIN1 PIN4 PITX1 PITX2 PITX3 PKD1L2 PKDCC PKN1 PKP1 PLA2G15 PLD6 PLK1 PLK2 PLOD3 PLP1 PM20D1 PMCH PMF1 PMVK PNPLA8 POC5 POLA2 POLD3 POLH POLK POLN POLR1F POMK POP5 PPIG PPIL3 PPIL6 PPME1 PPP1R3A PPP1R9B PPP2R3A PPP6C PPWD1 PREP PREX1 PREX2 PRF1 PRKCD PRKCH PRKG1 PRMT1 PRMT7 PRMT8 PROKR1 PROM1 PRPF31 PSMA1 PSMA4 PSMA6 PSMB3 PSMB4 PSME3 PSTPIP1 PTAR1 PTGER2 PTGES3 PTGFRN PTP4A2 PTPRU PTTG1 PUDP PUM3 PXN QTRT2 RAB11A RAB11B RAB18 RAB1A RAB21 RAB32 RAB33A RAB37 RAB4B RAB5C RAB6A RAB7A RAB8B RAB9B RABEP1 RABGGTA RABGGTB RAC1 RAD51 RAD54L2 RANBP1 RANBP3 RANGAP1 RAP1A RAP1B RASD1 RASGRP2 RASL11B RASSF1 RBBP6 RBM4 RCC1 RCL1 RDH10 RDH12 RDH16 REV1 RFT1 RFXANK RFXAP RGMA RGS14 RHEB RHOBTB3 RHOC RIOX1 RNASEH2A RNF111 RNF121 RNF146 RNF152 RNF19A RNF26 RNF8 RNMT RNPEPL1 ROBO2 RP1 RPF2 RPH3AL RPP25 RPP38 RRM1 RRM2 RRP36 RRP8 RRP9 RRS1 RSF1 RYK RYR2 SAP30 SARDH SCML4 SCPEP1 SCRIB SCYL3 SEC24B SEC61A1 SEMA3F SENP7 SEPSECS SEPTIN10 SETDB1 SETDB2 SF3B6 SFRP2 SGTA SH2D4A SH3BP2 SHC2 SHQ1 SIAE SIAH2 SIGIRR SLBP SLC16A6 SLC17A5 SLC1A5 SLC22A23 SLC25A38 SLC25A42 SLC25A43 SLC25A44 SLC35A2 SLC35A4 SLC35A5 SLC35B1 SLC35E1 SLC35E3 SLC35F5 SLC35H1 SLC37A4 SLC38A10 SLC38A9 SLC43A3 SLC45A3 SLC4A7 SLC52A3 SLC6A3 SMARCAD1 SMG9 SMPD3 SMPD4 SMU1 SNAP23 SNAP29 SNAPC1 SNAPC3 SNRK SNRNP25 SNRPA SNRPA1 SNRPB2 SNX14 SNX20 SNX27 SOCS5 SP8 SPART SPATA2 SPG21 SPICE1 SPPL3 SPTB SRC SRP19 SRP72 SRPK1 SRSF10 SRSF3 SSR2 SSRP1 ST3GAL1 ST3GAL3 ST8SIA2 STAM STAT1 STAU1 STIM1 STIP1 STK16 STMN1 STX11 STX4 STXBP5 STYK1 SULT2B1 SUOX SUZ12 SV2A SVIL SYK SYNE2 TACR1 TACR3 TAF10 TAF4 TAF5 TAF6 TAF8 TARBP2 TBC1D5 TBK1 TBX19 TBXA2R TDP2 TDRD5 TEC TECPR1 TEF TEFM TESK1 TFCP2 TFDP1 TFEB TGFBR2 TGM2 THOC1 THOC3 THTPA TIAM1 TIGAR TIMM10B TIMM17A TIMM44 TLR3 TMA16 TMEM126A TMEM70 TMOD1 TMPRSS2 TMPRSS3 TMX3 TNNC2 TNNT2 TNPO1 TNPO2 TNS1 TOB1 TOMM20 TOMM34 TOMM40 TOMM7 TOP1 TPM3 TRAF2 TRHDE TRIB3 TRIM35 TRIM36 TRIM39 TRIM46 TRIM62 TRIM71 TRPC7 TRPM1 TRPV6 TSEN54 TSHB TSPAN1 TSPAN15 TSPAN2 TSPAN33 TSPAN5 TSPO TSR1 TTC3 TTF2 TTLL7 TUBB TUT1 TXNDC12 TYR TYRP1 TYW1 TYW3 U2SURP UBC UBE2V1 UBR3 UBR7 UBTF UCHL1 UFM1 UMPS URB1 URI1 USE1 USP43 USP47 UTP11 VAV1 VDAC1 VDAC2 VIPR2 VKORC1 WASF2 WASHC3 WBP1 WEE1 WSB1 XBP1 XK XPA XRCC2 YES1 YJU2B YKT6 YWHAE ZAR1 ZBTB11 ZBTB2 ZBTB34 ZBTB39 ZBTB41 ZBTB7A ZCRB1 ZFYVE1 ZIC3 ZIC5 ZMAT3 ZMAT5 ZNRF3 ZYX
Column: 41598_2020_61738_MOESM6_ESM.xlsx-JOvsJT_DEG_up-KO_Name
Caption: that 11,625 unigenes were overexpressed in ovary when compared with that in testis (Table **S6**)  Table S6

Genes (1349): A2M AASS ABCA1 ABCA12 ABCA2 ABCA4 ABCA5 ABCC1 ABCC10 ABCC3 ABCC5 ABHD12B ABHD8 ABI2 ABLIM1 ABTB3 ACAA1 ACACA ACACB ACAD11 ACAD9 ACE ACHE ACLY ACOD1 ACOT11 ACOT7 ACOX1 ACP1 ACP3 ACTA1 ACVR2A ACY3 ADAM10 ADAM11 ADAM28 ADAM33 ADAM9 ADAMTS15 ADAMTS17 ADAMTS18 ADAMTS20 ADAMTS5 ADAMTS6 ADAMTS9 ADCY1 ADCY2 ADCY3 ADCY4 ADCY9 ADGRA2 ADGRA3 ADGRB1 ADGRB3 ADGRD2 ADGRF5 ADGRG1 ADGRG2 ADGRG4 ADGRG6 ADGRL1 ADGRL2 ADGRL3 ADGRL4 ADGRV1 ADHFE1 ADO ADORA1 ADPGK ADPRH ADRB2 AEBP2 AFF2 AGFG1 AGMO AGXT AGXT2 AHI1 AHR AK3 AK9 AKAP13 AKAP14 AKAP6 AKAP7 AKT1 ALCAM ALDH5A1 ALDH9A1 ALG11 ALG12 ALG8 ALK ALMS1 ALOXE3 ALS2 ALX4 AMER1 AMOT ANKIB1 ANLN ANPEP ANXA2 ANXA3 ANXA5 ANXA6 AP3D1 APC APOA1 APOB APOD APOE APOL1 APP ARAP1 ARAP3 ARF4 ARF6 ARFGAP1 ARFRP1 ARHGAP10 ARHGAP35 ARHGAP5 ARHGEF1 ARHGEF10 ARHGEF11 ARID2 ARIH1 ARL10 ARL15 ARNT ARPC5 AS3MT ASAH2 ASB13 ASB14 ASB15 ASB3 ASB7 ASGR1 ASGR2 ASH1L ASMT ASPG ASPH ATF5 ATF6 ATG16L1 ATN1 ATP1B1 ATP2A1 ATP2A2 ATP4A ATR ATRX AXIN1 B3GALT2 B3GNT9 B4GALNT4 B4GALT2 B4GALT3 B9D2 BACE1 BACE2 BAG2 BAG3 BAG5 BAX BBS1 BBS2 BBS4 BBS9 BCAN BCL10 BCL2 BCL3 BFSP2 BGN BHMT BICD1 BMF BMP6 BMP7 BMPR2 BNIP2 BNIP3L BOK BORA BRD3 BRD8 BRMS1 BTC BUB3 C1QTNF6 C1S C2CD3 C3 C4A C6 CABIN1 CACNA1A CACNA1C CACNA1D CACNA1E CACNA1H CACNA1I CACNA2D1 CACNA2D2 CACNA2D3 CACNA2D4 CACNB1 CACNB2 CACNG8 CALD1 CAMK1 CAMK2B CAMKK2 CAND1 CANX CAPN1 CAPN10 CAPN3 CAPN5 CARD11 CASK CASP1 CASP6 CASP7 CASP8 CAST CBL CBX7 CC2D2A CCDC92 CCKAR CCN1 CCNA2 CCNE1 CCNG2 CCR1 CCR9 CCT2 CCT4 CCT8 CD109 CD163 CD200 CD209 CD247 CD38 CDC37 CDC42 CDH1 CDH12 CDH13 CDH20 CDH22 CDH23 CDH4 CDH6 CDH7 CDK20 CDK4 CDK5R1 CDK5RAP2 CDK6 CDK9 CEL CELSR1 CELSR2 CEP104 CEP112 CEP120 CEP162 CEP164 CEP170 CEP350 CEP44 CEP68 CEP83 CEP85 CERT1 CETN2 CFB CFH CFI CFL1 CFTR CGN CHAD CHD1 CHD5 CHD6 CHEK2 CHFR CHL1 CHPF2 CHRM3 CHRM4 CHRM5 CHRNA2 CHRNA4 CHRNA5 CHRNA9 CHRNB1 CHST1 CHST11 CHST12 CHST14 CHST15 CHST6 CHST8 CHSY1 CIITA CILK1 CIRBP CIT CLASRP CLEC11A CLEC17A CLEC4E CLK1 CLTC CLU CNBP CNGA4 CNGB1 CNST CNTLN CNTN3 CNTN5 CNTNAP2 COBL COQ4 COQ6 CORO7 COX18 CPA1 CPA6 CPE CPM CPS1 CPT1A CPXM1 CRABP1 CREB3 CRHR1 CROCC CROT CSNK1D CSPG4 CSPP1 CTDSPL2 CTNNB1 CTNNBL1 CTNND1 CTRC CTSA CTSF CTSH CTSS CTSZ CXCR4 CYP11A1 CYP2R1 CYP3A4 CYP4B1 CYP51A1 CYP7A1 DAG1 DAPK1 DBR1 DCAF11 DCAF12 DCC DCK DCP1B DCTN1 DCX DDHD1 DDHD2 DDX17 DDX43 DET1 DGUOK DHCR24 DHCR7 DHRS7C DHRSX DHX9 DIAPH2 DIO2 DIO3 DLG1 DMBT1 DMC1 DMD DMGDH DMRT3 DNAI1 DNAI2 DNAI7 DNAJA3 DNAJA4 DNAJB11 DNAJB5 DNAJB6 DNAJC1 DNAJC10 DNAJC13 DNAJC16 DNAJC18 DNAJC19 DNAJC5 DNAJC6 DNAL1 DNM1 DNM1L DNMBP DNMT3A DNMT3B DNTT DNTTIP1 DOCK2 DOCK3 DOCK4 DOHH DPH5 DPP4 DPP7 DPP9 DSCAM DSE DSG2 DSP DST DUS2 DVL1 DYRK1A DZIP1 ECE1 ECI2 ECPAS EDC4 EDNRB EEF1A1 EEF2 EEF2K EGF EHD2 EHD3 EHD4 EIF2A EIF2AK2 EIF2AK4 EIF2B4 EIF3F EIF4G1 EIF5B ELK1 ELOVL4 ELOVL6 EMD EML3 EML6 ENPP2 ENPP4 ENPP6 EOGT EP400 EPHX1 EPHX2 EPOR EPS15 ERC1 ERF ESAM EVPL EXO1 EXT1 EYA2 EYA3 EYS EZH1 F8 FAAH FABP2 FABP3 FAM161A FANCA FANCC FANCG FANCI FARP1 FAT4 FBH1 FBLN5 FBN1 FBXL13 FBXL4 FBXO11 FBXO15 FBXO16 FBXO40 FBXO47 FBXO7 FBXO8 FBXO9 FBXW9 FCSK FFAR4 FGA FGFR1 FGFR2 FGFR3 FKBP1A FKBP6 FMN1 FN3KRP FOSL2 FOXO3 FRS2 FSHR FTH1 FUNDC1 FUT8 FXN FZD3 GAA GAB1 GABPB1 GADD45A GANAB GAS6 GATA6 GCK GDNF GEM GFAP GGH GGTA1 GHR GIT1 GIT2 GJA9 GLRB GNA12 GNAL GNAQ GNB5 GNG2 GNG5 GNRHR GOLGA1 GOT1 GPC1 GPC6 GPCPD1 GPHN GPR119 GPR135 GPR146 GPR157 GPR158 GPR55 GPR75 GPR84 GPSM2 GPX4 GRB2 GRIA1 GRID1 GRID2 GRIK2 GRIK3 GRIK5 GRIN1 GRIN2A GRIN2D GRM5 GSK3A GSK3B GSN GUCY2C GZMB HAAO HAND2 HBB HBE1 HBEGF HBS1L HBZ HCK HCN4 HDAC10 HDAC11 HDAC3 HDAC7 HDAC8 HDAC9 HDGF HERC1 HERC2 HERC4 HES1 HHIP HIBCH HLCS HLF HMGB2 HMGXB4 HNRNPK HNRNPL HNRNPM HOMER1 HPSE HRH2 HS6ST1 HSD17B7 HSPA4 HSPG2 HTATSF1 HTR4 HTT HYDIN IAPP ID1 ID4 IDO1 IDS IFT88 IGF1R IGF2R IGH IL11RA IL17RE ILF3 INCENP INHA INPP4A INTS3 INTS6L IQGAP1 IRF2 IRF4 IRF5 IRS2 IST1 ITFG1 ITGA1 ITGA10 ITGA3 ITGA4 ITGA6 ITGAV ITGB3 ITGB4 ITGB5 ITGB8 ITLN1 ITPK1 ITPR1 ITPR3 IVNS1ABP JAK2 JAM3 JAZF1 JDP2 JMJD1C JMJD7 KALRN KANSL1 KATNA1 KBTBD11 KBTBD2 KCNA4 KCNB1 KCND2 KCNH5 KCNH6 KCNH7 KCNJ6 KCNJ8 KCNJ9 KCNK1 KCNK2 KCNK3 KCNN2 KCNN3 KCNQ1 KCNQ2 KCNQ3 KCNQ4 KHK KIF23 KIFC1 KIN KLC1 KLF3 KLF4 KLF5 KLHL10 KLHL11 KLHL14 KLHL21 KLHL23 KLHL32 KLHL33 KLHL6 KMT2A KMT2C KMT2E KPNA2 KRT1 KRT2 KSR2 KTN1 LAMA4 LAMB1 LAMC3 LBR LCP2 LDLR LEMD3 LEPR LGALS1 LGALS3BP LGMN LHCGR LHX5 LITAF LLGL1 LMLN LMNA LNPEP LOXL1 LPGAT1 LPL LRP2 LRRC49 LRRK1 LRRK2 LRSAM1 LTB4R LTBP1 LTC4S LUC7L2 LUM LYL1 LYZ LZTFL1 M6PR MAFB MAGT1 MALT1 MAP2 MAP6 MAP7 MAP7D1 MAP9 MAPK7 MAPKAPK3 MARK1 MARVELD2 MASP1 MBD3 MBNL1 MC2R MCL1 MCOLN2 MDH1 MECOM MED13 MED15 MED16 MEF2A MEF2D MEIS1 MEIS2 MGAT2 MGAT5B MGRN1 MIB1 MLF1 MLKL MLX MMACHC MMD MME MMP13 MMP14 MMP16 MMP17 MMP2 MMP28 MOV10 MOV10L1 MPHOSPH10 MPV17L MRAS MRE11 MRPL58 MSH2 MSH4 MSH5 MT-CO1 MTNR1A MUC2 MUL1 MUTYH MX1 MYB MYBPC1 MYBPC2 MYLK MYO15A MYO5A MZF1 NAV2 NAXD NBL1 NBR1 NCAM1 NCAPD3 NDEL1 NDUFAF5 NDUFAF6 NDUFC2 NDUFS1 NDUFV2 NEB NEDD1 NEDD4L NEDD8 NEGR1 NEIL3 NEURL4 NF2 NFAT5 NFIA NFIX NFKB1 NFKBID NFYB NGFR NICN1 NID1 NIM1K NIN NNT NOCT NOG NOP56 NPHP4 NPPC NR1D1 NRBP1 NRCAM NRDC NRP1 NRP2 NSD1 NTN4 NUDT9 NUMBL NUP133 NUP153 NUP188 OAZ1 OBSCN OCLN ODF2 OGG1 OGT ORC1 ORC4 OSMR OTUD4 OTULIN P2RX5 P4HTM PAK1 PAK5 PALM2AKAP2 PAN2 PAOX PAPSS1 PARD3 PARG PBK PBX2 PCDH15 PCF11 PCM1 PCSK5 PCSK9 PDCD10 PDCD4 PDE3A PDE4A PDE4DIP PDE6A PDE6G PDE7A PDGFA PDGFB PDGFRA PDGFRB PER1 PERP PFKFB1 PFKFB3 PFKFB4 PHACTR3 PHB2 PHF20 PHLPP1 PHYH PIGG PIGL PIGM PIKFYVE PIM1 PIM3 PIP5KL1 PITX2 PKD1L2 PKN1 PKP1 PKP2 PLAU PLCG2 PLCL2 PLD5 PLEKHA8 PLEKHG5 PLG PLOD1 PLS3 PLTP PLVAP PM20D1 PMP22 PMS1 PNISR PNPLA4 PNPLA8 POLA1 POLA2 POLD4 POLG POLN POR PPIF PPIL6 PPP1R10 PPP1R27 PPP1R9B PPP2R3A PPP4C PPP4R1 PPP4R4 PPP5C PPP6C PRAG1 PRC1 PRDX6 PREP PRKCD PRKCE PRKCSH PRKD1 PRKDC PRKG1 PRLR PROM1 PROS1 PRPF38B PRSS12 PRSS23 PSMA6 PSMB5 PSMB7 PSME1 PSME4 PTAFR PTCH2 PTEN PTGER1 PTGER3 PTP4A2 PTPRA PTPRD PTPRE PTPRK PTPRM PTPRN PTPRO PTPRQ PTPRR PTPRS PTPRT PTPRU PUF60 PXK PXN QKI QPCT QTRT2 RAB11A RAB12 RAB27A RAB28 RAB30 RAB36 RAB37 RAB3A RAB3D RAB6A RAB8B RABEP1 RAC1 RAC2 RACK1 RAD52 RAD54L2 RALA RALGDS RAN RANBP3 RAP1GAP2 RAP2A RAPGEF5 RASAL2 RASGRP1 RASGRP2 RASGRP3 RB1CC1 RBBP6 RBL1 RBSN RCL1 RDH12 RDH16 RDH8 RDX RECQL4 REL RELN REM1 RERE RERG RERGL RFC1 RFT1 RFX4 RFX6 RGL2 RGMA RGS2 RGS9 RHBDD1 RHOA RHOG RIMBP2 RIPK2 RND2 RNF11 RNF111 RNF121 RNF122 RNF170 RNF180 RNF19A RNF19B RNF20 RNF31 RNF5 RNH1 RNPC3 RNPS1 ROBO2 ROBO3 ROBO4 RP2 RPGRIP1L RPRM RRBP1 RRM2 RSAD2 RSKR RTTN RYR1 RYR2 RYR3 SACS SAP130 SAP30 SAXO4 SCLY SCMH1 SCN2A SCN5A SCN8A SCRIB SDCCAG8 SEC24B SELENBP1 SELL SELP SEMA3B SEMA3F SENP5 SEPTIN4 SERBP1 SFRP2 SGCB SGK1 SGPP1 SH3BP2 SHANK2 SHC3 SHISA5 SIAE SIAH1 SIK1 SIK2 SIK3 SIN3A SLC16A3 SLC16A7 SLC16A9 SLC25A26 SLC25A38 SLC35A2 SLC35E4 SLC35F5 SLC43A1 SLC43A2 SLC4A7 SLC52A3 SLC6A2 SLC6A4 SLC7A14 SLC7A7 SLIT1 SLIT2 SLIT3 SLK SMAD1 SMAD4 SMARCE1 SMC1A SMG1 SMG9 SMO SMU1 SMUG1 SNAPC4 SNRK SNRNP70 SNX15 SNX19 SNX20 SOCS5 SP4 SP8 SPART SPDEF SPG11 SPG21 SPHK1 SPO11 SPR SPTA1 SPTB SQSTM1 SRC SRCAP SREK1 SRPK2 SRPX2 SRSF11 SRSF3 SSNA1 SSU72 ST3GAL3 ST3GAL4 ST8SIA1 ST8SIA6 STAB1 STAR STAT1 STAT3 STAT5B STAU1 STIM1 STIM2 STK33 STK36 STRBP STX11 STX17 STX18 STX4 STX6 STXBP5 STXBP6 STYX SUGCT SUGP1 SULT2B1 SV2A SVIL SYCE1 SYCP1 SYCP2 SYCP3 SYK SYNE1 SYNE2 SYNM TACC1 TAF1 TAF4 TAF5 TAF8 TANK TAPBP TAS1R1 TBC1D1 TBCA TBCCD1 TBCK TBX6 TCF7L1 TCF7L2 TDRD12 TDRD9 TEC TECPR1 TEKT1 TESK1 TESK2 TFAP2E TG THBS1 THOC2 TIAM1 TIE1 TLR5 TMEM216 TMEM231 TMOD1 TMPRSS15 TMPRSS5 TMPRSS9 TNFRSF25 TNIK TNKS TNNI3K TNS1 TOLLIP TOP1 TOP2A TP63 TPGS1 TPGS2 TPM3 TPP2 TPX2 TRAF2 TRAF4 TRAK1 TRHDE TRIB3 TRIM16 TRIM35 TRIM39 TRIM45 TRIM46 TRIM47 TRIM65 TRIM8 TRIO TRIP12 TRPC7 TRPM3 TRPV4 TRPV6 TRRAP TSC2 TSHR TSPAN1 TSPAN11 TSPAN5 TTBK2 TTC19 TTC3 TTLL1 TTLL11 TTLL7 TTLL9 TUBB TUBE1 TYK2 TYRP1 U2AF2 U2SURP UAP1 UBE2F UBR2 UBTF UFD1 UMOD USP19 USP31 USP43 USP48 VAMP3 VAV1 VCL VEGFA VIM VPS13B VPS13D VPS35 VPS45 VTN VWF WASF1 WASF3 WDR81 WEE1 WHR1 WNT16 WT1 XPA XRCC4 XYLT2 YLPM1 ZBTB38 ZCRB1 ZFHX3 ZFHX4 ZFR ZNF592 ZSWIM2 ZYX
Column: 41598_2020_61738_MOESM7_ESM.xlsx-JOvsJT_DEG_down-KO_Name
Caption: and 16,120 unigenes were overexpressed in testis when compared with that in ovary (Table **S7**)  Table S7

Paper: PMC7090014
